Paper: PMC5794254
Gene lists read by software from the paper's tables and supplementary files (Rummagene). Names were converted to human gene symbols, whatever the organism studied; row order is not kept.

Column: elife-31661-supp2.xls-Sheet1-Unnamed_4
Caption: translation dynamics, and the resulting rates of their accumulation in cells (Buxbaum et al., **2**)  Human families of homologous protein isoforms showing the highest differences in ribosome densities between the members of each family.Families are grouped by function, starting with the most abundant ones
Genes (200): ACTA1, ACTA2, ACTB, ACTBL2, ACTC1, ACTG1, ACTG2, ACTR1A, ACTR1B, ACTR3, ACTR3B, AKR1C1, AKR1C2, ALG13, ATP5MF-PTCD1, CLDN15, CSNK1A1, CSNK1A1L, DDX3X, DDX3Y, DENND10, DGCR6, DGCR6L, EEF2KMT, EIF1, EIF1B, FAM86B2, GLUD1, GLUD2, GNA11, GNAQ, H2AC1, H2AC11, H2AC12, H2AC13, H2AC14, H2AC15, H2AC16, H2AC17, H2AC18, H2AC19, H2AC20, H2AC21, H2AC25, H2AC4, H2AC6, H2AC7, H2AC8, H2AJ, H2AZ1, H2AZ2, H2BC11, H2BC12, H2BC13, H2BC14, H2BC15, H2BC17, H2BC18, H2BC21, H2BC26, H2BC3, H2BC5, H2BC9, H3-3A, H3-3B, H3-4, H3-5, H3C1, H3C10, H3C11, H3C12, H3C13, H3C14, H3C15, H3C2, H3C3, H3C4, H3C6, H3C7, H3C8, H4C1, H4C11, H4C12, H4C13, H4C14, H4C15, H4C16, H4C2, H4C3, H4C4, H4C5, H4C6, H4C8, H4C9, HBB, HBD, HNRNPH1, HNRNPH2, KIF4A, KIF4B, MAP1LC3B, MAP1LC3B2, MOB1A, MOB1B, MT1E, MT1F, MT1G, MT1X, MT2A, MYH1, MYH2, MYH4, MYH6, MYH7, MYH8, MZT2A, MZT2B, NOMO1, NOMO2, NOMO3, PABPC1, PABPC3, PEG3, PGM1, PPP2CA, PPP2CB, PRPS1, PRPS1L1, PRPS2, PTCD1, RAB6C, RAB6D, RAP2A, RAP2B, RBM4, RBM4B, RHOA, RHOC, RPE, RPEL1, RPL26, RPL26L1, RPL39, RPL39L, RPS27, RPS27L, RPS4X, RPS4Y1, RPS4Y2, RRAGA, RRAGB, RTL8A, RTL8B, RTL8C, SEC61A1, SEC61A2, SET, SETSIP, SLC25A5, SLC25A6, SLC2A14, SLC2A3, STAT5A, STAT5B, SUMO2, SUMO3, TCF4, TMSB4X, TMSB4Y, TUBA1A, TUBA1B, TUBA1C, TUBA3C, TUBA3D, TUBA3E, TUBA4A, TUBB, TUBB2A, TUBB2B, TUBB4A, TUBB4B, TUBG1, TUBG2, UBE2D1, UBE2D4, UBE2N, UBE2NL, UQCRH, UQCRHL, USP9X, USP9Y, UTP14A, UTP14C, ZC3H11A, ZFX, ZFY, ZNF718, ZNG1A, ZNG1B, ZNG1F
